Gene lists read by software from the paper's tables and supplementary files (Rummagene). Names were converted to human gene symbols, whatever the organism studied; row order is not kept.

Genes (207): SVIP, IGF2BP2, RNF180, TCP11L2, CPAMD8, COL8A1, ADAM33, CGNL1, MLPH, DLGAP4, MYEF2, GAS7, DOP1B, FBXL8, CHPT1, PI3, ZNF626, CYP27A1, PAMR1, SOX17, PMEPA1, SSBP2, ADAM32, CD36, PCYT1A, BST2, CDON, SULF1, OSR1, OSBPL1A, WNK4, MINDY1, TAFA5, C3orf18, RRM2, ZNF132, NCAM2, HAVCR2, PALM, CD80, GLIS1, PGM1, SMIM3, SLAIN1, ZBTB47, EPHX1, ZNF135, FGF12, ZNF790, DYRK1B, MICU3, CCR7, SESN1, APBA2, GPX3, THBS4, ZNF415, NRIP2, SLC14A1, AMPD3, PLAGL1, RWDD3, TRPM2, NYNRIN, EYA2, TNS2, ZNF569, CATSPERT, MYH14, AOX1, CCL24, MFAP2, GALNT17, P2RY6, CAVIN2, SIGLEC10, SYNGR1, THSD4, DAGLA, SSPN, SUSD4, LTC4S, ZBTB16, ZNF491, AK8, ZBP1, CD72, PDK4, COX7A1, CKMT2, OAS2, PREX2, NDRG2, NOSTRIN, RYR2, ZFP28, ZNF829, CCRL2, ZBED3, SORBS2, SH2D2A, ZNF737, TGFBR3, FAM171B, EPHX2, RAI14, CHADL, ZSCAN18, SMIM5, SERTAD4, CLDN11, LAMA3, KIF5C, PODN, ID4, TMEM178B, C14orf39, ZNF667, TET1, AKAP6, DOK5, TNS1, SLC25A25, ZSCAN16, ZNF875, FAM180A, PYGO1, CPEB1, PLEKHG6, ZNF677, TBX15, CXCL12, ADCY6, ZNF471, ZNF582, CD34, DNMT3B, ZNF229, SVEP1, SEMA6C, ZNF570, GPR68, ST6GALNAC3, AKAP7, MKI67, ZNF354C, GPR153, IFITM1, NTRK3, IL21R, LRFN4, AIM2, LCK, ZNF568, ZNF583, SVIL, C1QB, ZNF420, PIK3CD, SNTB1, EBF1, RANBP17, GZMB, OLR1, ADAMTSL1, GSN, IL34, FAM47E, L3MBTL4, ANO5, CYP2R1, GFRA1, TMEM63A, ZNF844, PPARG, SELENBP1, LILRB1, NUPR1, ZNF853, ZNF345, ZC2HC1C, ABCA4, NFIX, ACSS3, CAB39L, PHC1, ZNF528, LAIR1, NR3C2, SLC19A3, DSE, ZNF880, MAGI2, CD274, MMP13, KLHL23, LILRB4, SEMA3C, PITX1, MAP1LC3A, MX2, PGAP3, ITIH5, PHYHD1, ROBO3, PER2, NMI
Column: 13148_2019_782_MOESM1_ESM.docx-0-Gene
Caption: were found to have significant negative correlation between β and FPKM values (Additional file **1**)  Additional file 1: Table S1. Relevant details of 209 genes with significant negative correlation between promoter methylation and gene expression

Paper: PMC6889354
